Paper: PMC8249305
Source: Rummagene, which extracts columns of genes from supplementary tables. Genes are given as human symbols even where the study used another organism, and not in the table's order.

Column: 10528_2021_Article_10090.nxml--Linkage_group
Caption: different Prunus species and tested for cross-amplification within the Prunus genus (Dirlewanger et al. **2**)  SSR loci analysed in the polyploid Prunus accessions, locus type, linkage group of their localization, species of origin, reference, annealing temperature, allele size range, number of alleles and unique alleles detected, number of differentiated genotypes and polymorphic information content (PIC) valuesG3G6G5G4G2G1
Genes (5): GPANK1 PRB3 CLIC1 C6orf47 BAG6
